Paper: PMC7773919
Source: Rummagene, which extracts columns of genes from supplementary tables. Genes are given as human symbols even where the study used another organism, and not in the table's order.

Column: fgene-11-589076.nxml--mRNA_lncRNA
Caption: 30 DEmRNAs and 8 DElncRNAs with the most significant differential expression are shown in **Table 2**  The 30 DEmRNAs and 8 DElncRNAs with the most significant difference between large follicles and small folliclesGLDNGLI1TFR2BCL11ADBIASGR1MFGE8TMEM176BGLDCSYCNKITLGAPCDD1TMEM176AREG4TMEM132ACA14CRISP3ADAM9TMED6CD101KLK1INHAFICDGUCY2CLOC108633249ADGRG1FRMPD4FGF10CREB3L3PAPPA
Genes (8): IGFBP5, MRO, INHA, PTCH1, APCDD1, GAPDH, KITLG, TSHR

Column: fgene-11-589076.nxml--DEmRNAs
Genes (29): ASGR1, CREB3L3, MFGE8, REG4, CRISP3, ADAM9, TMED6, GLDC, GUCY2C, CA14, FRMPD4, GLDN, ADGRG1, BCL11A, INHA, KLK1, APCDD1, SYCN, TMEM132A, GLI1, TMEM176B, CD101, DBI, KITLG, FICD, FGF10, TFR2, PAPPA, TMEM176A
